Paper: PMC7212686
Source: Rummagene, which extracts columns of genes from supplementary tables. Genes are given as human symbols even where the study used another organism, and not in the table's order.

Column: 11689_2020_Article_9317.nxml--ASD
Caption: NPCs comparing LS samples and their sibling controls (n = 3) using the software DESeq**2**  Genes involved in ASD, SZ, ID, and eye disorders that overlap with the 319 nominal DEGs. Two additional genes were included based on literature support: MEIS1 is a glaucoma candidate that is not in the NEI/NIH eye database, and SPON1 is not in any of the SZ candidate gene databases, but was recently identified in an exome sequencing study (both denoted by asterisk *). Genes shown in bold type are the DEGs at padj < 0.1CNGB1COL2A1EFEMP1MEIS2*PITX2SPON1*TNFRSF11B
Genes (23): AFF2 ANO5 CA8 CACNA1C CADPS2 COMT DNAH3 DNER DPP10 DPP6 EEF1A2 GABRG3 GALNT10 GDA KCND3 KCNJ12 MEIS2 OTX1 PCDHA6 RELN RORA SYT17 ZNF385B

Column: 11689_2020_Article_9317.nxml--SZ
Genes (16): ADCY2 BMP6 CA8 CACNA1C CHN2 CHRFAM7A COMT MLC1 PCDHA6 PNPO PPP1R16B PROZ RELN SLC1A3 SNCG TH

Column: 11689_2020_Article_9317.nxml--IDD
Genes (7): AFF2 CA8 EEF1A2 MLC1 RELN TH XYLT1

Column: 11689_2020_Article_9317.nxml--EYE
Genes (5): CNGB1 COL2A1 EFEMP1 PITX2 TNFRSF11B
